Paper: PMC7215987
Source: Rummagene, which extracts columns of genes from supplementary tables. Genes are given as human symbols even where the study used another organism, and not in the table's order.

Column: ijms-21-02907.nxml--Targets
Caption: and inhibition, is the entrance of inhibitors of the SYK- and Ras-Raf-MEK-ERK pathways. In **Table 2**  Emerging therapeutic interventions in AML and their potential benefits in combination with PI3K-Akt-mTOR inhibitors. The table summarizes new drugs in AML therapy, and shortly describes the potential benefits of combining them with PI3K-Akt-mTOR inhibitors. Key references for the new agents and their use in AML are given in the tableDNA methylationBCL-2SYKMEKCXCR4/CXC12FLT3CD33IDH1IDH2
Genes (6): IDH2, MAP2K7, CD33, SYK, FLT3, IDH1
